Paper: PMC11639322
Source: Rummagene, which extracts columns of genes from supplementary tables. Genes are given as human symbols even where the study used another organism, and not in the table's order.

Column: main.nxml-Table_3-Candidate_nearest_gene
Genes (16): ABLIM1, ADGRA3, ADRB1, AFAP1L2, HABP2, KCNIP4, LCORL, NCAPG, NDST4, PPARGC1A, PRSS12, RIT1, SHTN1, SPAG9, SYNPO2, THSD4
